Paper: PMC9716430
Source: Rummagene, which extracts columns of genes from supplementary tables. Genes are given as human symbols even where the study used another organism, and not in the table's order.

Column: Table_4.xlsx-Sheet1-Gene_Name; Table_5.xls-Drug_Corelation_network-Gene
Caption: Cox regressions showed that the 6 genes were independent prognostic factors for OS ( **Supplementary Table 4**)  Click here for additional data file
Genes (6): ACSL5, ALOX5AP, CD1D, CD74, IL4I1, TBXAS1

Column: Table_5.xls-TCGA_FAMexpmatrix-ID
Caption: Click here for additional data file
Genes (515): AACS, AADAT, AASDH, ABAT, ABCB11, ABCC1, ABCD1, ABCD2, ABCD3, ABCD4, ABHD1, ABHD2, ABHD3, ABHD5, ACAA1, ACAA2, ACACA, ACACB, ACAD10, ACAD11, ACAD9, ACADL, ACADM, ACADS, ACADSB, ACADVL, ACAT1, ACAT2, ACBD4, ACBD5, ACBD6, ACBD7, ACLY, ACO2, ACOT1, ACOT11, ACOT12, ACOT13, ACOT2, ACOT4, ACOT6, ACOT7, ACOT8, ACOT9, ACOX1, ACOX2, ACOX3, ACOXL, ACSBG1, ACSBG2, ACSF2, ACSF3, ACSL1, ACSL3, ACSL4, ACSL5, ACSL6, ACSM1, ACSM2A, ACSM2B, ACSM3, ACSM4, ACSM5, ACSM6, ACSS1, ACSS2, ADH1A, ADH1B, ADH1C, ADH4, ADH5, ADH6, ADH7, ADIPOQ, ADIPOR1, ADIPOR2, ADSL, ADTRP, AIG1, AKR1C1, AKR1C2, AKR1C3, AKR1C4, AKT1, AKT2, ALAD, ALDH1A1, ALDH1B1, ALDH2, ALDH3A1, ALDH3A2, ALDH6A1, ALDH7A1, ALDH9A1, ALDOA, ALKBH7, ALOX12, ALOX12B, ALOX15, ALOX15B, ALOX5, ALOX5AP, ALOXE3, AMACR, ANGPTL3, ANXA1, AOAH, AOC3, APEX1, APOA1, APOA4, APOA5, APOC1, APOC2, APOC3, APPL2, AQP7, ASAH1, ASAH2, ASAH2B, ATP6V1B1, AUH, AVP, AVPR1A, AWAT1, BAAT, BCKDHB, BDH2, BLVRA, BLVRB, BMPR1B, BPHL, BRCA1, C3, CA2, CA4, CA6, CAV1, CBR1, CBR3, CBR4, CD1D, CD36, CD74, CEACAM1, CEL, CES1, CES2, CIDEA, CNR1, CPOX, CPT1A, CPT1B, CPT1C, CPT2, CRAT, CREM, CROT, CRYL1, CRYZ, CYP1A1, CYP1A2, CYP1B1, CYP24A1, CYP2A13, CYP2A6, CYP2A7, CYP2B6, CYP2C18, CYP2C19, CYP2C8, CYP2C9, CYP2D6, CYP2D7, CYP2E1, CYP2F1, CYP2J2, CYP2S1, CYP2U1, CYP3A4, CYP4A11, CYP4A22, CYP4B1, CYP4F11, CYP4F12, CYP4F2, CYP4F22, CYP4F3, CYP4F8, CYP4V2, CYP7A1, CYP8B1, D2HGDH, DAGLA, DAGLB, DBI, DECR1, DECR2, DEGS1, DGAT2, DHCR24, DHODH, DLD, DLST, DPEP1, DPEP2, DPEP3, DPYD, ECH1, ECHDC1, ECHDC2, ECHDC3, ECHS1, ECI1, ECI2, EDN1, EDN2, EHHADH, EIF6, ELOVL1, ELOVL2, ELOVL3, ELOVL4, ELOVL5, ELOVL6, ELOVL7, ENO2, ENO3, EPHX1, EPHX2, ERFE, ERLIN1, ERLIN2, ERP29, ETFA, ETFB, ETFBKMT, ETFDH, FA2H, FAAH, FAAH2, FABP1, FABP2, FABP3, FABP5, FADS1, FADS2, FADS3, FASN, FH, FMO1, G0S2, GABARAPL1, GAD2, GAPDHS, GCDH, GGT1, GGT5, GHSR, GIP, GLUL, GLYATL2, GNPAT, GPAM, GPAT2, GPAT4, GPD1, GPD2, GPX1, GPX2, GPX4, GRHPR, GSTA1, GSTM1, GSTM2, GSTM4, GSTP1, GSTZ1, HACD1, HACD2, HACD3, HACD4, HACL1, HACL2, HADH, HADHA, HADHB, HAO1, HAO2, HCCS, HIBCH, HMGCL, HMGCS1, HMGCS2, HPGD, HPGDS, HSD17B10, HSD17B11, HSD17B12, HSD17B3, HSD17B4, HSD17B7, HSD17B8, HSDL2, HSP90AA1, HSPH1, HTD2, IDH1, IDH3B, IDH3G, IDI1, IL1B, IL4I1, INMT, INS, INSIG1, IRS1, IRS2, IVD, KMT5A, LDHA, LEP, LGALS1, LIAS, LIPC, LIPG, LIPH, LIPI, LONP2, LPGAT1, LPIN1, LPIN2, LPIN3, LPL, LTA4H, LTC4S, LYPLA1, LYPLA2, MAOA, MAPK14, MAPK3, MAPKAPK2, MCAT, MCEE, MDH1, MDH2, ME1, MECR, METAP1, MFSD2A, MGLL, MID1IP1, MIF, MIX23, MLXIPL, MLYCD, MMAA, MORC2, MSMO1, MTOR, NAAA, NBN, NCAPH2, NCOR1, NDUFAB1, NR1H2, NR1H3, NR4A3, NSDHL, NTHL1, NUDT19, NUDT7, ODC1, OLAH, OSTC, OXSM, PAM, PANK2, PCBD1, PCCA, PCCB, PCK1, PCK2, PCTP, PDHA1, PDHB, PDK1, PDK2, PDK3, PDK4, PDP1, PDP2, PDPR, PECR, PER2, PEX13, PEX2, PEX7, PHYH, PIBF1, PLA2G10, PLA2G15, PLA2G1B, PLA2G2F, PLA2G3, PLA2G4A, PLA2G4B, PLA2G4C, PLA2G4D, PLA2G4F, PLA2G5, PLAA, PLIN5, PLP1, PM20D1, PNPLA3, PNPLA8, PON1, PON2, PON3, PPARA, PPARD, PPARG, PPARGC1A, PPT1, PPT2, PRDX6, PRKAA1, PRKAA2, PRKAB1, PRKAB2, PRKAG1, PRKAG2, PRKAG3, PRKAR2B, PRXL2B, PSME1, PTGDS, PTGES, PTGES2, PTGES3, PTGIS, PTGR1, PTGR2, PTGR3, PTGS1, PTGS2, PTPRG, PTS, QKI, RAP1GDS1, RDH11, RDH16, REEP6, RETSAT, RGN, RXRA, S100A10, SCAP, SCD, SCD5, SCP2, SDHA, SDHC, SDHD, SERINC1, SESN2, SGPL1, SIRT1, SIRT4, SLC22A13, SLC22A5, SLC25A1, SLC25A17, SLC25A20, SLC27A1, SLC27A2, SLC27A3, SLC27A4, SLC27A5, SLC27A6, SLC45A3, SMS, SOX9, SRD5A2, SREBF1, SUCLA2, SUCLG1, SUCLG2, TBXAS1, TDO2, TECR, TECRL, TH, THEM4, THEM5, THNSL2, THRSP, TNFRSF1A, TP53INP2, TREX1, TRIB3, TWIST1, TYRP1, TYSND1, UBE2L6, UCP3, UGDH, UGT1A8, UROD, UROS, VNN1, WDTC1, XBP1, YWHAH

Column: Table_5.xls-FAM-related_geneset-AACS; Table_1.xlsx-FAMGs-AACS
Caption: Click here for additional data file
Genes (518): AADAT, AASDH, ABAT, ABCB11, ABCC1, ABCD1, ABCD2, ABCD3, ABCD4, ABHD1, ABHD2, ABHD3, ABHD5, ACAA1, ACAA2, ACACA, ACACB, ACAD10, ACAD11, ACAD9, ACADL, ACADM, ACADS, ACADSB, ACADVL, ACAT1, ACAT2, ACBD4, ACBD5, ACBD6, ACBD7, ACLY, ACO2, ACOT1, ACOT11, ACOT12, ACOT13, ACOT2, ACOT4, ACOT6, ACOT7, ACOT8, ACOT9, ACOX1, ACOX2, ACOX3, ACOXL, ACSBG1, ACSBG2, ACSF2, ACSF3, ACSL1, ACSL3, ACSL4, ACSL5, ACSL6, ACSM1, ACSM2A, ACSM2B, ACSM3, ACSM4, ACSM5, ACSM6, ACSS1, ACSS2, ADH1A, ADH1B, ADH1C, ADH4, ADH5, ADH6, ADH7, ADIPOQ, ADIPOR1, ADIPOR2, ADSL, ADTRP, AIG1, AKR1C1, AKR1C2, AKR1C3, AKR1C4, AKT1, AKT2, ALAD, ALDH1A1, ALDH1B1, ALDH2, ALDH3A1, ALDH3A2, ALDH6A1, ALDH7A1, ALDH9A1, ALDOA, ALKBH7, ALOX12, ALOX12B, ALOX15, ALOX15B, ALOX5, ALOX5AP, ALOXE3, AMACR, ANGPTL3, ANXA1, AOAH, AOC3, APEX1, APOA1, APOA4, APOA5, APOC1, APOC2, APOC3, APPL2, AQP7, ASAH1, ASAH2, ASAH2B, ATP6V1B1, AUH, AVP, AVPR1A, AWAT1, BAAT, BCKDHB, BDH2, BLVRA, BLVRB, BMPR1B, BPHL, BRCA1, C3, CA2, CA4, CA6, CAV1, CBR1, CBR3, CBR4, CD1D, CD36, CD74, CEACAM1, CEL, CES1, CES2, CIDEA, CNR1, CPOX, CPT1A, CPT1B, CPT1C, CPT2, CRAT, CREM, CROT, CRYL1, CRYZ, CYP1A1, CYP1A2, CYP1B1, CYP24A1, CYP2A13, CYP2A6, CYP2A7, CYP2B6, CYP2C18, CYP2C19, CYP2C8, CYP2C9, CYP2D6, CYP2D7, CYP2E1, CYP2F1, CYP2J2, CYP2S1, CYP2U1, CYP3A4, CYP4A11, CYP4A22, CYP4B1, CYP4F11, CYP4F12, CYP4F2, CYP4F22, CYP4F3, CYP4F8, CYP4V2, CYP7A1, CYP8B1, D2HGDH, DAGLA, DAGLB, DBI, DECR1, DECR2, DEGS1, DGAT2, DHCR24, DHODH, DLD, DLST, DPEP1, DPEP2, DPEP3, DPYD, ECH1, ECHDC1, ECHDC2, ECHDC3, ECHS1, ECI1, ECI2, EDN1, EDN2, EHHADH, EIF6, ELOVL1, ELOVL2, ELOVL3, ELOVL4, ELOVL5, ELOVL6, ELOVL7, ENO2, ENO3, EPHX1, EPHX2, ERFE, ERLIN1, ERLIN2, ERP29, ETFA, ETFB, ETFBKMT, ETFDH, FA2H, FAAH, FAAH2, FABP1, FABP2, FABP3, FABP5, FADS1, FADS2, FADS3, FADS6, FASN, FH, FMO1, G0S2, GABARAPL1, GAD2, GAPDHS, GCDH, GGT1, GGT5, GHSR, GIP, GLUL, GLYATL2, GNPAT, GPAM, GPAT2, GPAT4, GPD1, GPD2, GPX1, GPX2, GPX4, GRHPR, GSTA1, GSTM1, GSTM2, GSTM4, GSTP1, GSTZ1, H2AZ1, HACD1, HACD2, HACD3, HACD4, HACL1, HACL2, HADH, HADHA, HADHB, HAO1, HAO2, HCCS, HIBCH, HMGCL, HMGCS1, HMGCS2, HPGD, HPGDS, HSD17B10, HSD17B11, HSD17B12, HSD17B3, HSD17B4, HSD17B7, HSD17B8, HSDL2, HSP90AA1, HSPH1, HTD2, IDH1, IDH3B, IDH3G, IDI1, IL1B, IL4I1, INMT, INS, INSIG1, IRS1, IRS2, IVD, KMT5A, LDHA, LEP, LGALS1, LIAS, LIPC, LIPG, LIPH, LIPI, LONP2, LPGAT1, LPIN1, LPIN2, LPIN3, LPL, LTA4H, LTC4S, LYPLA1, LYPLA2, MAOA, MAPK14, MAPK3, MAPKAPK2, MCAT, MCEE, MDH1, MDH2, ME1, MECR, METAP1, MFSD2A, MGLL, MID1IP1, MIF, MIX23, MLXIPL, MLYCD, MMAA, MMUT, MORC2, MSMO1, MTOR, NAAA, NBN, NCAPH2, NCOR1, NDUFAB1, NR1H2, NR1H3, NR4A3, NSDHL, NTHL1, NUDT19, NUDT7, ODC1, OLAH, OSTC, OXSM, PAM, PANK2, PCBD1, PCCA, PCCB, PCK1, PCK2, PCTP, PDHA1, PDHB, PDK1, PDK2, PDK3, PDK4, PDP1, PDP2, PDPR, PECR, PEDS1, PER2, PEX13, PEX2, PEX7, PHYH, PIBF1, PLA2G10, PLA2G15, PLA2G1B, PLA2G2F, PLA2G3, PLA2G4A, PLA2G4B, PLA2G4C, PLA2G4D, PLA2G4F, PLA2G5, PLAA, PLIN5, PLP1, PM20D1, PNPLA3, PNPLA8, PON1, PON2, PON3, PPARA, PPARD, PPARG, PPARGC1A, PPT1, PPT2, PRDX6, PRKAA1, PRKAA2, PRKAB1, PRKAB2, PRKAG1, PRKAG2, PRKAG3, PRKAR2B, PRXL2B, PSME1, PTGDS, PTGES, PTGES2, PTGES3, PTGIS, PTGR1, PTGR2, PTGR3, PTGS1, PTGS2, PTPRG, PTS, QKI, RAP1GDS1, RDH11, RDH16, REEP6, RETSAT, RGN, RXRA, S100A10, SCAP, SCD, SCD5, SCP2, SDHA, SDHC, SDHD, SERINC1, SESN2, SGPL1, SIRT1, SIRT4, SLC22A13, SLC22A5, SLC25A1, SLC25A17, SLC25A20, SLC27A1, SLC27A2, SLC27A3, SLC27A4, SLC27A5, SLC27A6, SLC45A3, SMS, SOX9, SRD5A2, SREBF1, SUCLA2, SUCLG1, SUCLG2, TBXAS1, TDO2, TECR, TECRL, TH, THEM4, THEM5, THNSL2, THRSP, TNFRSF1A, TP53INP2, TREX1, TRIB3, TWIST1, TYRP1, TYSND1, UBE2L6, UCP3, UGDH, UGT1A8, UROD, UROS, VNN1, WDTC1, XBP1, YWHAH

Column: Table_5.xls-TCGA_Differential_FAM_genes-gene
Caption: Click here for additional data file
Genes (218): AACS, AADAT, ABCD1, ABCD4, ABHD2, ABHD5, ACAA1, ACACB, ACAD11, ACAD9, ACADVL, ACLY, ACO2, ACOT4, ACOT7, ACOX2, ACSBG1, ACSF2, ACSF3, ACSL1, ACSL3, ACSL4, ACSL5, ACSM3, ACSM5, ADH1B, ADIPOQ, ADIPOR2, ADTRP, AKR1C1, AKR1C2, AKR1C3, AKT2, ALDH1A1, ALDH1B1, ALDH2, ALDH3A1, ALDH3A2, ALOX12, ALOX12B, ALOX15B, ALOX5AP, ALOXE3, AOAH, AOC3, APEX1, APOC1, APOC2, APPL2, AQP7, ASAH1, ATP6V1B1, BAAT, BDH2, BLVRA, BMPR1B, BRCA1, C3, CA2, CA4, CA6, CBR3, CD1D, CD36, CD74, CEACAM1, CEL, CES1, CIDEA, CPOX, CPT1B, CPT2, CRYL1, CYP1A1, CYP2C18, CYP2D6, CYP2D7, CYP2E1, CYP2U1, CYP4B1, CYP4F12, CYP4F22, CYP4F8, CYP4V2, D2HGDH, DAGLA, DBI, DEGS1, DGAT2, DPEP1, DPEP3, ECHDC2, ECHS1, EDN1, EDN2, EHHADH, ELOVL1, ELOVL2, ELOVL3, ELOVL4, ELOVL5, ELOVL7, ENO2, EPHX1, EPHX2, ERFE, ETFB, ETFDH, FA2H, FAAH, FAAH2, FABP3, FABP5, FADS2, FH, GAPDHS, GGT5, GLUL, GPD1, GPD2, GPX1, GPX2, GRHPR, GSTM1, GSTM2, GSTP1, GSTZ1, HACD1, HACD3, HAO2, HMGCS1, HMGCS2, HSD17B10, HSD17B11, HSD17B4, HSP90AA1, HSPH1, HTD2, IL1B, IL4I1, IRS2, IVD, KMT5A, LGALS1, LIPG, LIPH, LPGAT1, LPIN2, LPIN3, LPL, LTC4S, LYPLA2, MAOA, MCEE, MFSD2A, MLXIPL, MSMO1, NBN, NCOR1, NR4A3, NUDT19, NUDT7, ODC1, OSTC, PAM, PDHA1, PDK1, PDK3, PDK4, PDP1, PDP2, PER2, PLA2G15, PLA2G1B, PLA2G2F, PLA2G3, PLA2G4A, PLA2G4B, PLA2G4D, PLA2G4F, PLIN5, PLP1, PM20D1, PON3, PPARG, PPT1, PRKAG2, PRKAR2B, PRXL2B, PTGS1, PTPRG, RDH16, REEP6, RXRA, SCD, SCP2, SDHC, SERINC1, SESN2, SLC22A5, SLC25A1, SLC27A5, SLC45A3, SMS, SUCLG2, TBXAS1, TDO2, TECR, THEM4, THEM5, THRSP, TP53INP2, TREX1, TRIB3, UBE2L6, UGDH, XBP1, YWHAH

Column: Table_5.xls-TCGA_WGCNA-probes
Caption: Click here for additional data file
Genes (511): AACS, AADAT, AASDH, ABAT, ABCB11, ABCC1, ABCD1, ABCD2, ABCD3, ABCD4, ABHD1, ABHD2, ABHD3, ABHD5, ACAA1, ACAA2, ACACA, ACACB, ACAD10, ACAD11, ACAD9, ACADL, ACADM, ACADS, ACADSB, ACADVL, ACAT1, ACAT2, ACBD4, ACBD5, ACBD6, ACBD7, ACLY, ACO2, ACOT1, ACOT11, ACOT12, ACOT13, ACOT2, ACOT4, ACOT6, ACOT7, ACOT8, ACOT9, ACOX1, ACOX2, ACOX3, ACOXL, ACSBG1, ACSBG2, ACSF2, ACSF3, ACSL1, ACSL3, ACSL4, ACSL5, ACSL6, ACSM1, ACSM2A, ACSM2B, ACSM3, ACSM4, ACSM5, ACSM6, ACSS1, ACSS2, ADH1A, ADH1B, ADH1C, ADH4, ADH5, ADH6, ADH7, ADIPOQ, ADIPOR1, ADIPOR2, ADSL, ADTRP, AIG1, AKR1C1, AKR1C2, AKR1C3, AKR1C4, AKT1, AKT2, ALAD, ALDH1A1, ALDH1B1, ALDH2, ALDH3A1, ALDH3A2, ALDH6A1, ALDH7A1, ALDH9A1, ALDOA, ALKBH7, ALOX12, ALOX12B, ALOX15, ALOX15B, ALOX5, ALOX5AP, ALOXE3, AMACR, ANGPTL3, ANXA1, AOAH, AOC3, APEX1, APOA1, APOA4, APOA5, APOC1, APOC2, APOC3, APPL2, AQP7, ASAH1, ASAH2, ASAH2B, ATP6V1B1, AUH, AVP, AVPR1A, AWAT1, BAAT, BCKDHB, BDH2, BLVRA, BLVRB, BMPR1B, BPHL, BRCA1, C3, CA2, CA4, CA6, CAV1, CBR1, CBR3, CBR4, CD1D, CD36, CD74, CEACAM1, CEL, CES1, CES2, CIDEA, CNR1, CPOX, CPT1A, CPT1B, CPT1C, CPT2, CRAT, CREM, CROT, CRYL1, CRYZ, CYP1A1, CYP1A2, CYP1B1, CYP24A1, CYP2A13, CYP2A6, CYP2A7, CYP2B6, CYP2C18, CYP2C8, CYP2C9, CYP2D6, CYP2D7, CYP2E1, CYP2F1, CYP2J2, CYP2S1, CYP2U1, CYP3A4, CYP4A11, CYP4A22, CYP4B1, CYP4F11, CYP4F12, CYP4F2, CYP4F22, CYP4F3, CYP4F8, CYP4V2, CYP7A1, CYP8B1, D2HGDH, DAGLA, DAGLB, DBI, DECR1, DECR2, DEGS1, DGAT2, DHCR24, DHODH, DLD, DLST, DPEP1, DPEP2, DPEP3, DPYD, ECH1, ECHDC1, ECHDC2, ECHDC3, ECHS1, ECI1, ECI2, EDN1, EDN2, EHHADH, EIF6, ELOVL1, ELOVL2, ELOVL3, ELOVL4, ELOVL5, ELOVL6, ELOVL7, ENO2, ENO3, EPHX1, EPHX2, ERFE, ERLIN1, ERLIN2, ERP29, ETFA, ETFB, ETFBKMT, ETFDH, FA2H, FAAH, FAAH2, FABP1, FABP2, FABP3, FABP5, FADS1, FADS2, FADS3, FASN, FH, FMO1, G0S2, GABARAPL1, GAD2, GAPDHS, GCDH, GGT1, GGT5, GIP, GLUL, GLYATL2, GNPAT, GPAM, GPAT2, GPAT4, GPD1, GPD2, GPX1, GPX2, GPX4, GRHPR, GSTA1, GSTM1, GSTM2, GSTM4, GSTP1, GSTZ1, HACD1, HACD2, HACD3, HACD4, HACL1, HACL2, HADH, HADHA, HADHB, HAO1, HAO2, HCCS, HIBCH, HMGCL, HMGCS1, HMGCS2, HPGD, HPGDS, HSD17B10, HSD17B11, HSD17B12, HSD17B3, HSD17B4, HSD17B7, HSD17B8, HSDL2, HSP90AA1, HSPH1, HTD2, IDH1, IDH3B, IDH3G, IDI1, IL1B, IL4I1, INMT, INS, INSIG1, IRS1, IRS2, IVD, KMT5A, LDHA, LEP, LGALS1, LIAS, LIPC, LIPG, LIPH, LIPI, LONP2, LPGAT1, LPIN1, LPIN2, LPIN3, LPL, LTA4H, LTC4S, LYPLA1, LYPLA2, MAOA, MAPK14, MAPK3, MAPKAPK2, MCAT, MCEE, MDH1, MDH2, ME1, MECR, METAP1, MFSD2A, MGLL, MID1IP1, MIF, MIX23, MLXIPL, MLYCD, MMAA, MORC2, MSMO1, MTOR, NAAA, NBN, NCAPH2, NCOR1, NDUFAB1, NR1H2, NR1H3, NR4A3, NSDHL, NTHL1, NUDT19, NUDT7, ODC1, OLAH, OSTC, OXSM, PAM, PANK2, PCBD1, PCCA, PCCB, PCK1, PCK2, PCTP, PDHA1, PDHB, PDK1, PDK2, PDK3, PDK4, PDP1, PDP2, PDPR, PECR, PER2, PEX13, PEX2, PEX7, PHYH, PIBF1, PLA2G10, PLA2G15, PLA2G1B, PLA2G2F, PLA2G3, PLA2G4A, PLA2G4B, PLA2G4C, PLA2G4D, PLA2G4F, PLA2G5, PLAA, PLIN5, PLP1, PM20D1, PNPLA3, PNPLA8, PON1, PON2, PON3, PPARA, PPARD, PPARG, PPARGC1A, PPT1, PPT2, PRDX6, PRKAA1, PRKAA2, PRKAB1, PRKAB2, PRKAG1, PRKAG2, PRKAG3, PRKAR2B, PRXL2B, PSME1, PTGDS, PTGES, PTGES2, PTGES3, PTGIS, PTGR1, PTGR2, PTGR3, PTGS1, PTGS2, PTPRG, PTS, QKI, RAP1GDS1, RDH11, RDH16, REEP6, RETSAT, RGN, RXRA, S100A10, SCAP, SCD, SCD5, SCP2, SDHA, SDHC, SDHD, SERINC1, SESN2, SGPL1, SIRT1, SIRT4, SLC22A13, SLC22A5, SLC25A1, SLC25A17, SLC25A20, SLC27A1, SLC27A2, SLC27A3, SLC27A4, SLC27A5, SLC27A6, SLC45A3, SMS, SOX9, SRD5A2, SREBF1, SUCLA2, SUCLG1, SUCLG2, TBXAS1, TDO2, TECR, TECRL, TH, THEM4, THEM5, THNSL2, THRSP, TNFRSF1A, TP53INP2, TRIB3, TWIST1, TYRP1, TYSND1, UBE2L6, UCP3, UGDH, UGT1A8, UROD, UROS, VNN1, WDTC1, YWHAH

Column: Table_5.xls-GEO_WGCNA-probes
Caption: Click here for additional data file
Genes (207): AACS, AADAT, ABCD1, ABCD4, ABHD2, ABHD5, ACAA1, ACACB, ACAD11, ACAD9, ACADVL, ACLY, ACO2, ACOT4, ACOT7, ACOX2, ACSBG1, ACSF2, ACSF3, ACSL1, ACSL3, ACSL4, ACSL5, ACSM3, ACSM5, ADH1B, ADIPOQ, ADIPOR2, AKR1C1, AKR1C2, AKR1C3, AKT2, ALDH1A1, ALDH1B1, ALDH2, ALDH3A1, ALDH3A2, ALOX12, ALOX12B, ALOX15B, ALOX5AP, ALOXE3, AOAH, AOC3, APEX1, APOC1, APOC2, APPL2, AQP7, ASAH1, ATP6V1B1, BAAT, BDH2, BLVRA, BMPR1B, BRCA1, C3, CA2, CA4, CA6, CBR3, CD1D, CD36, CD74, CEACAM1, CEL, CES1, CIDEA, CPOX, CPT1B, CPT2, CRYL1, CYP1A1, CYP2C18, CYP2D6, CYP2E1, CYP2U1, CYP4B1, CYP4F12, CYP4F22, CYP4F8, CYP4V2, D2HGDH, DAGLA, DBI, DEGS1, DGAT2, DPEP1, DPEP3, ECHDC2, ECHS1, EDN1, EDN2, EHHADH, ELOVL1, ELOVL2, ELOVL3, ELOVL4, ELOVL5, ELOVL7, ENO2, EPHX1, EPHX2, ETFB, ETFDH, FA2H, FAAH, FAAH2, FABP3, FABP5, FADS2, FH, GAPDHS, GGT5, GLUL, GPD1, GPD2, GPX1, GPX2, GRHPR, GSTM1, GSTM2, GSTP1, GSTZ1, HAO2, HMGCS1, HMGCS2, HSD17B10, HSD17B11, HSD17B4, HSP90AA1, HSPH1, IL1B, IL4I1, IRS2, IVD, LGALS1, LIPG, LIPH, LPGAT1, LPIN2, LPIN3, LPL, LTC4S, LYPLA2, MAOA, MCEE, MLXIPL, NBN, NCOR1, NR4A3, NUDT19, NUDT7, ODC1, OSTC, PAM, PDHA1, PDK1, PDK3, PDK4, PDP2, PER2, PLA2G15, PLA2G1B, PLA2G2F, PLA2G3, PLA2G4A, PLA2G4B, PLA2G4D, PLA2G4F, PLIN5, PLP1, PM20D1, PON3, PPARG, PPT1, PRKAG2, PRKAR2B, PTGS1, PTPRG, RDH16, REEP6, RXRA, SCD, SCP2, SDHC, SERINC1, SESN2, SLC22A5, SLC25A1, SLC27A5, SLC45A3, SMS, SUCLG2, TBXAS1, TDO2, TECR, THEM4, THEM5, THRSP, TP53INP2, TREX1, TRIB3, UBE2L6, UGDH, XBP1, YWHAH

Column: Table_1.xlsx-genesets-AADAT
Caption: 6 FAMG sets in the Molecular Signatures Database (http://www.gsea-msigdb.org/gsea/msigdb/) (28) and were listed in **Supplementary Table 1**  Click here for additional data file
Genes (6): AACS, ABAT, ABCC1, ABCD1, ACAA1, ACACB

Column: Table_1.xlsx-genesets-ACAA1
Caption: 6 FAMG sets in the Molecular Signatures Database (http://www.gsea-msigdb.org/gsea/msigdb/) (28) and were listed in **Supplementary Table 1**  Click here for additional data file
Genes (5): AASDH, ABCD1, ABCD2, ACAA2, ACADL

Column: Table_1.xlsx-genesets-ACAA2
Caption: 6 FAMG sets in the Molecular Signatures Database (http://www.gsea-msigdb.org/gsea/msigdb/) (28) and were listed in **Supplementary Table 1**  Click here for additional data file
Genes (6): ABCB11, ACAA1, ACADL, ACADM, ACADVL, ADIPOQ

Column: Table_1.xlsx-genesets-ACADL
Caption: 6 FAMG sets in the Molecular Signatures Database (http://www.gsea-msigdb.org/gsea/msigdb/) (28) and were listed in **Supplementary Table 1**  Click here for additional data file
Genes (6): ABCD1, ACAA2, ACADM, ACADSB, AKT1, AKT2

Column: Table_1.xlsx-genesets-ACADM
Caption: 6 FAMG sets in the Molecular Signatures Database (http://www.gsea-msigdb.org/gsea/msigdb/) (28) and were listed in **Supplementary Table 1**  Click here for additional data file
Genes (6): ABCD2, ACACA, ACADS, ACADVL, ANXA1, APOC1

Column: Table_1.xlsx-genesets-ACADS
Caption: 6 FAMG sets in the Molecular Signatures Database (http://www.gsea-msigdb.org/gsea/msigdb/) (28) and were listed in **Supplementary Table 1**  Click here for additional data file
Genes (6): ABCD3, ACACB, ACADSB, ACOX1, APOA1, APOC3

Column: Table_1.xlsx-genesets-ACADVL
Caption: 6 FAMG sets in the Molecular Signatures Database (http://www.gsea-msigdb.org/gsea/msigdb/) (28) and were listed in **Supplementary Table 1**  Click here for additional data file
Genes (6): ABCD4, ACAD10, ACADVL, ACOX2, APOA4, APPL2

Column: Table_1.xlsx-genesets-ACAT2
Caption: 6 FAMG sets in the Molecular Signatures Database (http://www.gsea-msigdb.org/gsea/msigdb/) (28) and were listed in **Supplementary Table 1**  Click here for additional data file
Genes (6): ABHD1, ACAD11, ACAT1, ACSL1, APOA5, BRCA1

Column: Table_1.xlsx-genesets-ACO2
Caption: 6 FAMG sets in the Molecular Signatures Database (http://www.gsea-msigdb.org/gsea/msigdb/) (28) and were listed in **Supplementary Table 1**  Click here for additional data file
Genes (6): ABHD2, ACADL, ACAT2, ACSM5, APOC2, CEACAM1

Column: Table_1.xlsx-genesets-ACOT2
Caption: 6 FAMG sets in the Molecular Signatures Database (http://www.gsea-msigdb.org/gsea/msigdb/) (28) and were listed in **Supplementary Table 1**  Click here for additional data file
Genes (6): ABHD3, ACADM, ACOX1, ALDH1A1, AVP, CNR1

Column: Table_1.xlsx-genesets-ACOT8
Caption: 6 FAMG sets in the Molecular Signatures Database (http://www.gsea-msigdb.org/gsea/msigdb/) (28) and were listed in **Supplementary Table 1**  Click here for additional data file
Genes (6): ABHD5, ACADS, ACOX3, ALDH1B1, AVPR1A, CYP7A1

Column: Table_1.xlsx-genesets-ACOX1
Caption: 6 FAMG sets in the Molecular Signatures Database (http://www.gsea-msigdb.org/gsea/msigdb/) (28) and were listed in **Supplementary Table 1**  Click here for additional data file
Genes (5): ACADVL, ACSL1, ALDH2, CD74, DGAT2

Column: Table_1.xlsx-genesets-ACSL1
Caption: 6 FAMG sets in the Molecular Signatures Database (http://www.gsea-msigdb.org/gsea/msigdb/) (28) and were listed in **Supplementary Table 1**  Click here for additional data file
Genes (6): ACAA1, ACBD4, ACSL3, ALDH3A2, CPT1A, ERLIN1

Column: Table_1.xlsx-genesets-ACSL4
Caption: 6 FAMG sets in the Molecular Signatures Database (http://www.gsea-msigdb.org/gsea/msigdb/) (28) and were listed in **Supplementary Table 1**  Click here for additional data file
Genes (6): ACAA2, ACBD5, ACSL4, ALDH6A1, ELOVL5, ERLIN2

Column: Table_1.xlsx-genesets-ACSL5
Caption: 6 FAMG sets in the Molecular Signatures Database (http://www.gsea-msigdb.org/gsea/msigdb/) (28) and were listed in **Supplementary Table 1**  Click here for additional data file
Genes (6): ACACA, ACBD6, ACSL5, ALDH9A1, ETFBKMT, FABP1

Column: Table_1.xlsx-genesets-ACSM3
Caption: 6 FAMG sets in the Molecular Signatures Database (http://www.gsea-msigdb.org/gsea/msigdb/) (28) and were listed in **Supplementary Table 1**  Click here for additional data file
Genes (6): ACACB, ACBD7, ACSL6, BLVRB, GHSR, INS

Column: Table_1.xlsx-genesets-ACSS1
Caption: 6 FAMG sets in the Molecular Signatures Database (http://www.gsea-msigdb.org/gsea/msigdb/) (28) and were listed in **Supplementary Table 1**  Click here for additional data file
Genes (6): ACAD10, ACLY, ADH1A, CPT2, IL1B, INSIG1

Column: Table_1.xlsx-genesets-ADH1C
Caption: 6 FAMG sets in the Molecular Signatures Database (http://www.gsea-msigdb.org/gsea/msigdb/) (28) and were listed in **Supplementary Table 1**  Click here for additional data file
Genes (6): ACAD11, ACOT1, ADH1B, DECR1, IRS1, MFSD2A

Column: Table_1.xlsx-genesets-ADH7
Caption: 6 FAMG sets in the Molecular Signatures Database (http://www.gsea-msigdb.org/gsea/msigdb/) (28) and were listed in **Supplementary Table 1**  Click here for additional data file
Genes (5): ACAD9, ACOT11, ADH1C, DHODH, IRS2

Column: Table_1.xlsx-genesets-ADIPOR2
Caption: 6 FAMG sets in the Molecular Signatures Database (http://www.gsea-msigdb.org/gsea/msigdb/) (28) and were listed in **Supplementary Table 1**  Click here for additional data file
Genes (5): ACADL, ACOT12, ADH4, DPYD, LPGAT1

Column: Table_1.xlsx-genesets-ADSL
Caption: 6 FAMG sets in the Molecular Signatures Database (http://www.gsea-msigdb.org/gsea/msigdb/) (28) and were listed in **Supplementary Table 1**  Click here for additional data file
Genes (5): ACADM, ACOT13, ADH5, ECH1, MID1IP1

Column: Table_1.xlsx-genesets-ALDH3A1
Caption: 6 FAMG sets in the Molecular Signatures Database (http://www.gsea-msigdb.org/gsea/msigdb/) (28) and were listed in **Supplementary Table 1**  Click here for additional data file
Genes (5): ACADVL, ACOT6, ALDH1B1, IVD, MLXIPL

Column: Table_1.xlsx-genesets-ALDH3A2
Caption: 6 FAMG sets in the Molecular Signatures Database (http://www.gsea-msigdb.org/gsea/msigdb/) (28) and were listed in **Supplementary Table 1**  Click here for additional data file
Genes (6): ACAT1, ACOT7, ALDH2, MLYCD, MMUT, NCOR1

Column: Table_1.xlsx-genesets-ALDH9A1
Caption: 6 FAMG sets in the Molecular Signatures Database (http://www.gsea-msigdb.org/gsea/msigdb/) (28) and were listed in **Supplementary Table 1**  Click here for additional data file
Genes (6): ACAT2, ACOT8, ALDH3A2, NR1H2, PCCA, PIBF1

Column: Table_1.xlsx-genesets-ALDOA
Caption: 6 FAMG sets in the Molecular Signatures Database (http://www.gsea-msigdb.org/gsea/msigdb/) (28) and were listed in **Supplementary Table 1**  Click here for additional data file
Genes (6): ACBD5, ACOT9, ALDH7A1, NR1H3, PCCB, PLIN5

Column: Table_1.xlsx-genesets-AOC3
Caption: 6 FAMG sets in the Molecular Signatures Database (http://www.gsea-msigdb.org/gsea/msigdb/) (28) and were listed in **Supplementary Table 1**  Click here for additional data file
Genes (6): ACLY, ACOX1, ALDH9A1, NR4A3, SDHC, SIRT1

Column: Table_1.xlsx-genesets-APEX1
Caption: 6 FAMG sets in the Molecular Signatures Database (http://www.gsea-msigdb.org/gsea/msigdb/) (28) and were listed in **Supplementary Table 1**  Click here for additional data file
Genes (6): ACOT1, ACOX2, CPT1A, PLA2G3, SIRT4, SRD5A2

Column: Table_1.xlsx-genesets-AQP7
Caption: 6 FAMG sets in the Molecular Signatures Database (http://www.gsea-msigdb.org/gsea/msigdb/) (28) and were listed in **Supplementary Table 1**  Click here for additional data file
Genes (6): ACOT11, ACOX3, CPT1B, PLIN5, SLC22A13, SUCLG1

Column: Table_1.xlsx-genesets-AUH
Caption: 6 FAMG sets in the Molecular Signatures Database (http://www.gsea-msigdb.org/gsea/msigdb/) (28) and were listed in **Supplementary Table 1**  Click here for additional data file
Genes (5): ACOT12, ACOXL, CPT1C, PPARA, SOX9

Column: Table_1.xlsx-genesets-BCKDHB
Caption: 6 FAMG sets in the Molecular Signatures Database (http://www.gsea-msigdb.org/gsea/msigdb/) (28) and were listed in **Supplementary Table 1**  Click here for additional data file
Genes (5): ACOT2, ACSBG1, CPT2, PPARD, TRIB3

Column: Table_1.xlsx-genesets-BLVRA
Caption: 6 FAMG sets in the Molecular Signatures Database (http://www.gsea-msigdb.org/gsea/msigdb/) (28) and were listed in **Supplementary Table 1**  Click here for additional data file
Genes (5): ACOT4, ACSBG2, CYP4A11, PPARG, UGT1A8

Column: Table_1.xlsx-genesets-BMPR1B
Caption: 6 FAMG sets in the Molecular Signatures Database (http://www.gsea-msigdb.org/gsea/msigdb/) (28) and were listed in **Supplementary Table 1**  Click here for additional data file
Genes (5): ACOT6, ACSF2, CYP4A22, PPARGC1A, WDTC1
